Paper: PMC8384175 (part 10 of 12)
Source: Rummagene, which extracts columns of genes from supplementary tables. Genes are given as human symbols even where the study used another organism, and not in the table's order.

Column: pcbi.1009224.s006.xlsx-LIHC-Unnamed_5
Caption: Selected samples and features.(XLSX)  Click here for additional data file
Genes (1977): AARS2 AASS ABCA1 ABCA6 ABCA8 ABCB11 ABCB4 ABCB6 ABCC9 ABCE1 ABHD14A ABHD17B ABITRAM ABLIM3 ABT1 ABTB2 ACAA1 ACACA ACACB ACADL ACADVL ACAT1 ACCS ACOT1 ACP5 ACP6 ACSL4 ACSM1 ACSM3 ACTA2 ACTR8 ADAMTSL2 ADAMTSL3 ADAMTSL4 ADAMTSL5 ADAT1 ADCK1 ADD3 ADI1 ADM2 ADNP ADRA1B AEBP1 AEBP2 AEN AFDN AFF3 AGFG1 AGPAT1 AGPAT5 AHR AIFM2 AK2 AKR1A1 AKR1B10 AKR1D1 ALDH1L1 ALDH3A2 ALG10B AMD1 AMMECR1L AMN AMOTL1 AMOTL2 ANGEL1 ANKFY1 ANKRD12 ANKRD17 ANKRD24 ANKRD28 ANKRD29 ANKRD46 ANKRD54 ANKRD6 ANKS6 ANO1 ANO5 ANXA10 ANXA13 AP1G2 AP4E1 AP5B1 APH1A APLNR APMAP APOL3 APOL6 APPBP2 APPL1 AQP3 ARAF ARHGAP11A ARHGAP21 ARHGAP4 ARHGAP42 ARHGAP5 ARHGEF12 ARHGEF16 ARHGEF28 ARHGEF35 ARHGEF37 ARHGEF40 ARID1A ARID3C ARL5B ARMCX3 ARPC1B ARPC5L ARPIN ARRDC2 ARRDC4 ASB9 ASF1A ASF1B ASH2L ASPG ASPM ASPN ASXL2 ATAD2 ATE1 ATF1 ATF5 ATG12 ATG4C ATOH8 ATOX1 ATP11C ATP1B3 ATP23 ATP5MC2 ATP5PD ATP6V0B ATP6V1H ATP8B1 ATXN1 ATXN10 ATXN2 AURKB AUTS2 B3GAT3 B3GNT3 B4GALT3 B9D1 BABAM1 BACE1 BACH1 BAG2 BAG5 BAG6 BAHCC1 BBX BCAM BCAP31 BCAR3 BCHE BCKDHB BCL2L10 BCL7C BCL9 BCLAF1 BCOR BDH2 BET1L BEX2 BFAR BGN BHMT BICC1 BICDL1 BIRC5 BIRC6 BLMH BLOC1S3 BLTP1 BLVRA BMAL1 BMAL2 BMI1 BNIP1 BOP1 BORCS6 BRAT1 BRPF3 BRWD3 BTAF1 BTBD18 BTG2 BTG3 BTN3A1 BTRC BYSL C10orf88 C11orf98 C17orf107 C18orf32 C19orf25 C1QBP C1orf198 C1orf21 C1orf210 C20orf96 C2orf68 C3orf18 C3orf62 C6orf47 C7 C8orf76 C8orf82 C9 CACTIN CADM4 CALCRL CALD1 CALM1 CALR CAMK1D CANT1 CAPG CARD6 CARF CASC3 CASD1 CASP1 CASP7 CAV2 CBLN1 CBR4 CBS CBX1 CBX6 CCDC112 CCDC117 CCDC134 CCDC142 CCDC3 CCDC50 CCDC66 CCDC85C CCDC88A CCDC93 CCHCR1 CCL20 CCL21 CCNB1 CCNB2 CCNC CCNF CCNJ CCNL2 CD164 CD24 CD40 CD9 CDA CDC20 CDC25B CDC25C CDC27 CDC45 CDC5L CDC6 CDCA5 CDCA8 CDK1 CDK18 CDKAL1 CDKN2C CDKN3 CDNF CDPF1 CDT1 CDYL CEBPG CECR2 CENPA CENPH CENPM CENPQ CENPU CENPW CEP131 CEP44 CERK CFAP68 CFDP1 CFHR3 CFHR4 CFHR5 CGREF1 CHD2 CHD3 CHD4 CHD6 CHD8 CHD9 CHI3L1 CHMP4C CHRAC1 CHRDL2 CHURC1 CIAO2B CIART CIBAR1 CKB CLDN14 CLDN15 CLDN2 CLDN7 CLEC11A CLGN CLIP4 CLPB CLRN3 CLTB CLTC CLUH CMTM7 CMTR1 CNGA1 CNKSR2 CNNM3 CNOT9 CNP CNST COASY COG1 COG8 COIL COL1A1 COL1A2 COL3A1 COL5A3 COL6A2 COMMD2 COMMD4 COMMD5 COMT COPRS COPS5 CORO1C COTL1 COX15 COX17 COX6A2 CPE CPED1 CPLANE2 CPLX1 CPM CPQ CPSF1 CPT2 CPTP CREB1 CREB3L4 CRIP2 CRKL CRLF3 CROT CRP CRYBG3 CSAD CSNK1A1 CSNK1D CSNK1G3 CSNK2B CSTA CTDSPL2 CTH CTPS1 CUTA CUX2 CXCL12 CXCL2 CYB561 CYB5R4 CYBRD1 CYP11A1 CYP2A6 CYP2B6 CYP2E1 CYP39A1 CYP3A4 CYP3A5 CYP3A7 CYP4A22 CYP4F22 CYP4V2 CYP51A1 CYP7A1 CYP7B1 CYP8B1 CYTH1 DAB2 DAGLA DAP3 DAXX DAZAP1 DBP DCAF1 DCAF17 DCAF7 DCAF8 DCN DCP1A DCPS DCUN1D4 DCXR DDX10 DDX18 DDX19B DDX31 DDX3Y DDX41 DDX46 DENND10 DENND1A DENND4C DENND5A DENND5B DENND6A DERL1 DHDDS DHFR DHRS1 DHRS12 DHX15 DHX36 DHX57 DIDO1 DIPK1B DIXDC1 DLG1 DMD DMTF1 DMXL1 DMXL2 DNAJB2 DNAJB6 DNAJC12 DNAJC16 DNAJC25 DNALI1 DNASE1L3 DNMT3A DNPH1 DOCK4 DOCK7 DOLPP1 DOP1B DPM3 DPYD DSG2 DSP DTL DTWD1 DTWD2 DTX1 DTX2 DTX4 DTYMK DUSP5 DUSP6 DUSP8 DUT DVL2 DYNC1LI2 DYNLT1 DYRK2 E2F1 E2F3 E2F6 EARS2 ECPAS ECT2 EDEM1 EDEM2 EDNRB EEA1 EEF1A2 EEF1AKMT2 EEF1AKMT3 EEF1D EFEMP1 EFEMP2 EGR1 EHBP1 EHHADH EHMT1 EHMT2 EIF1AY EIF3C EIF3E EIF3I EIF4E3 ELF3 ELFN1 ELMO3 ELN ELOA EMC10 EMC2 EMC7 EMCN EMILIN1 EML4 ENAH ENG ENHO ENPEP ENPP2 ENPP4 ENPP7 ENTPD4 ENTPD5 ENTPD6 ENTPD8 ENTREP3 EP300 EPAS1 EPB41L5 EPHA1 EPOP EPS8L3 ERAP1 ERAP2 ERBB2 ERC1 ERCC6L2 ERLIN1 ESD ESM1 ESPL1 ETFBKMT ETV4 EXO1 EXO5 EXOC3L2 EXOC3L4 EXOC6 EXOC7 EXT1 EZH2 EZR F11R F2RL1 FADS2 FAF1 FAHD2B FAM111A FAM111B FAM167B FAM168A FAM168B FAM171A1 FAM217B FAM219A FAM241A FAM47E-STBD1 FAM53C FAM91A1 FAN1 FANCA FANCG FARSB FAS FAT1 FBLN2 FBLN5 FBLN7 FBXO2 FBXO27 FBXO42 FCHO2 FDXACB1 FEN1 FES FETUB FGD1 FGF21 FGFR2 FGGY FHL3 FIBP FIG4 FKBPL FLOT2 FLT3LG FLVCR1 FLVCR2 FMO4 FMOD FNDC3A FOLH1 FOS FOXM1 FOXN3 FOXO3 FOXP1 FOXRED1 FOXRED2 FRRS1 FSAF1 FUZ FXR1 FXYD1 FYB2 FZD6 GABARAPL1 GABRE GADD45B GALC GALK1 GALNT18 GALNT2 GAPVD1 GAS6 GBA1 GBA2 GBP3 GBP7 GCA GCDH GCGR GCH1 GCLC GDPGP1 GFRA1 GGNBP2 GGPS1 GGT1 GGT5 GINS1 GIPC2 GJA5 GLIS2 GLOD4 GLS GLYAT GLYATL1 GMFB GMNN GNA13 GNAQ GNAZ GNG7 GNL1 GNL3L GNMT GNPAT GOLGA1 GOLGA7 GOLM1 GOPC GPAA1 GPALPP1 GPANK1 GPATCH4 GPC3 GPD1 GPD2 GPER1 GPLD1 GPR158 GPR37 GPSM1 GPT GPT2 GPX7 GRAMD1C GRB2 GRHPR GSK3B GSPT2 GSTA2 GTF2H5 GTF2I GXYLT1 GYS2 GZF1 H1-2 H2AX H2AZ1 H2BC5 H6PD HADH HAL HAO2 HCCS HCFC2 HDAC11 HDAC6 HDGFL2 HEATR3 HELZ2 HERC2 HERC3 HEXIM2 HEY2 HGFAC HGH1 HJURP HKDC1 HLA-DQA2 HLA-F HLCS HLF HM13 HMBS HMGB2 HMGCL HMGCR HMGCS1 HMGN1 HMGN5 HMMR HNRNPA3 HNRNPH1 HNRNPLL HOGA1 HPGD HPS6 HRCT1 HS3ST3B1 HS6ST1 HSD11B1 HSD17B13 HSD17B14 HSD17B7 HSF1 HSP90AB1 HSP90B1 HSPA1A HSPB8 HSPE1 HUWE1 ICA1 ICAM1 IER3 IFI27 IFITM2 IFNAR1 IFNAR2 IFNLR1 IFT25 IGF2BP2 IGF2R IGFBP3 IGSF23 IGSF3 IGSF9 IHH IKBKE IKZF5 IL10RB IL18R1 IL1R2 IL22RA1 IL27 IMP3 INCENP INF2 ING5 INHBE INSIG1 INTS10 INTS2 INTS7 INTS8 IPO11 IPO7 IQGAP3 IRAK1 IREB2 IRF2BPL IRF5 IRS2 ITFG1 ITGA1 ITGAL ITPKA ITPKC ITPR2 ITSN1 IYD JADE3 JMJD1C JRK KAT6B KCND3 KCNJ8 KCNK1 KCTD14 KCTD15 KCTD6 KDELR3 KDM1B KDM3A KDM5A KDM5C KDM5D KDM6A KDR KHSRP KIAA0040 KIAA1586 KIF13A KIF1B KIF20A KIF2A KIF2C KIF4A KIF5B KIFC1 KLF10 KLF11 KLF9 KLHDC3 KLHDC9 KLHL21 KLHL25 KLHL29 KMO KMT2C KMT2D KNL1 KPNB1 KRR1 KYAT1 LACC1 LACTB2 LAMC3 LAMTOR2 LANCL1 LARGE1 LARP4 LARS1 LATS2 LBR LCAT LCN2 LCOR LEPR LGALS3 LGALS3BP LGALSL LGR4 LHFPL2 LIG1 LIG3 LIMA1 LIMK2 LIMS2 LIPG LLPH LMNB1 LMO7 LNX2 LOXL4 LPGAT1 LPIN3 LPP LRFN3 LRP1 LRP11 LRPPRC LRRC1 LRRC2 LRRC42 LRRC45 LRRC47 LRRFIP1 LSG1 LSM2 LSM6 LTB LTBP4 LTN1 LUM LY6E LY96 LYN LYNX1 LYRM2 LYRM7 LYZ LZTFL1 MAB21L4 MACROH2A2 MAD2L2 MAF1 MAFG MAN2A1 MAN2A2 MAN2B2 MANF MAP2 MAP2K4 MAP3K20 MAP3K5 MAP4K2 MAP7D3 MAPDA MAPK3 MAPK6 MARCKS MARCKSL1 MAT2A MATN2 MAVS MBL2 MBOAT1 MBTD1 MCC MCL1 MCM2 MCM3 MCM4 MCM5 MCM7 MCRIP2 MCTS1 MCU MDFIC MDK MDN1 ME1 MED11 MED20 MEF2D MEGF6 MELK METAP1 METRNL MEX3D MFAP3 MFAP3L MFAP4 MFN2 MGAT2 MGP MIA2 MIB2 MICAL3 MICU3 MIDEAS MIDN MIER3 MIGA2 MIIP MIS12 MIS18A MIS18BP1 MISO1 MISP3 MKI67 MKLN1 MLIP MLXIP MLYCD MMAA MMP2 MOGAT2 MON1B MORN2 MPC2 MPDZ MPZL1 MRM3 MRPL13 MRPL14 MRPL18 MRPL20 MRPL24 MRPL45 MRPL53 MRPS14 MRPS21 MRPS7 MRRF MSANTD4 MSH3 MSN MSRA MSTO1 MT-CYB MT-ND1 MT-ND2 MT-ND5 MT1A MT1E MT1X MTA3 MTCH1 MTERF2 MTERF3 MTERF4 MTFR1L MTHFD1 MTHFD1L MTMR4 MTNAP1 MTRF1L MUC13 MVB12B MXD3 MXRA7 MYBL2 MYCL MYL9 MYLK MYNN MYO1C MYOM1 MYRIP N4BP1 N4BP2L1 N4BP2L2 NAA15 NAAA NABP2 NADK2 NAMPT NAP1L5 NAPEPLD NASP NAT2 NAT9 NAV2 NBPF15 NCAPG NCBP3 NCK2 NCMAP NCOA6 NDUFA12 NDUFA2 NDUFAF1 NDUFAF4 NDUFB3 NECAB2 NECTIN2 NEDD9 NEK1 NEK2 NELFE NEU1 NEU3 NEU4 NFAT5 NFATC2 NFKB2 NFRKB NFYA NHERF1 NHSL3 NINJ2 NINL NIPAL2 NIPSNAP2 NKIRAS2 NLK NMNAT1 NNMT NOL3 NOL6 NOL7 NOL8 NOLC1 NOMO2 NOMO3 NOP16 NOP2 NOXA1 NPAS2 NPC1 NPC1L1 NPIPA5 NPL NPR2 NR1I2 NR2C2 NR2F1 NRBP2 NRIP1 NRM NRP1 NRTN NSDHL NSMAF NT5E NTAQ1 NUDCD1 NUDT1 NUDT13 NUDT7 NUDT8 NUFIP1 NUFIP2 NUGGC NUMB NUP153 NUP85 NUSAP1 NVL OAS3 OAT OCLN OCRL OGA OIP5 OLA1 OLFML1 ORMDL2 OSBPL1A OSGEPL1 OSGIN1 OSTF1 OTUB2 OTUD6B OVGP1 P2RX4 P2RY2 P2RY8 P4HA2 P4HTM PAAF1 PABPC1 PAG1 PAK1IP1 PALLD PALS1 PAN2 PANK3 PANX2 PARD6A PARP6 PARP8 PARVB PBLD PBRM1 PCED1A PCGF5 PCLAF PCMTD2 PCOLCE2 PCSK6 PDCL PDE12 PDE2A PDRG1 PDSS2 PDZK1IP1 PEF1 PELI1 PELI3 PELO PEMT PER1 PER2 PEX11A PEX12 PEX14 PEX16 PFDN2 PFKFB1 PGAP4 PGBD1 PHAF1 PHB1 PHC2 PHETA1 PHF13 PHF20L1 PHGDH PHIP PHLDA2 PHLDA3 PHYH PHYHD1 PIEZO2 PIGH PIGR PIGV PIK3AP1 PIK3C2B PIK3C2G PIK3CB PIKFYVE PIM1 PIM3 PINK1 PIR PKDCC PKP2 PLA2G2A PLA2G4C PLCB1 PLD1 PLEK2 PLEKHA1 PLEKHA3 PLEKHA5 PLEKHF1 PLEKHG3 PLGLB1 PLGLB2 PLK1 PLOD3 PLPBP PLSCR4 PLXNA1 PLXNC1 PNISR PNKD PNMA1 PNRC2 PODXL POFUT2 POLB POLD1 POLE2 POLL POLR1A POLR2C POLR2G POLR3B POM121 POP5 POP7 PORCN PPARA PPARGC1A PPAT PPFIA1 PPFIBP2 PPHLN1 PPIAL4A PPIP5K1 PPM1H PPM1M PPP1CC PPP1R11 PPP1R14A PPP1R1A PPP1R3C PPP2R5A PPP2R5D PPP4R2 PPWD1 PRADC1 PRC1 PRELID1 PRELP PREX1 PRG4 PRIM1 PRKAA1 PRKAR1B PRKCD PRKCI PRKCSH PRMT2IP PRMT9 PROZ PRPF40A PRR18 PRRG2 PRRG4 PRXL2B PRXL2C PSENEN PSKH1 PSMA3 PSMB10 PSMC2 PSMD1 PSMD11 PSMD12 PSMD2 PSMD3 PSMD4 PSME3 PSMG4 PSTPIP2 PTAR1 PTCD3 PTK2 PTMA PTP4A3 PTPN1 PTPN12 PTPN21 PTPRU PTTG1 PUDP PUF60 PUM2 PUS7 PYCARD PYCR1 PYCR3 PYM1 PYROXD2 QDPR QRSL1 R3HCC1 RAB26 RAB29 RAB33B RAB37 RAB3B RAB43 RABEPK RAC3 RACGAP1 RAD21 RAD51 RAD52 RALGAPA2 RAMP3 RANBP10 RANBP17 RANGAP1 RAP2B RAPGEF6 RARS1 RASEF RASGEF1B RASSF3 RASSF5 RBAK RBCK1 RBIS RBM10 RBM12B RBM18 RBM22 RBM25 RBP1 RBSN RCAN3 RCE1 RCN3 RCOR1 RDH16 RDH5 RECQL4 RECQL5 RELB RELN RER1 RERE RETREG1 RFC1 RFC4 RFNG RGS1 RGS19 RIDA RIMOC1 RING1 RINL RIOX1 RIPK2 RMND1 RNASE4 RNASEH2A RNF111 RNF125 RNF157 RNF180 RNF181 RNF213 RNF8 RO60 ROBO1 RPL10 RPL22L1 RPL26L1 RPL30 RPL39L RPP21 RPS4Y1 RPS6 RPS6KA1 RPSA2 RPUSD2 RRAGD RRM2 RRP36 RRS1 RSPH3 RSPRY1 RTEL1 RTN2 RTN4R RTP3 RWDD2A RXRA S1PR1 S1PR2 SAA1 SAA2 SAA2-SAA4 SAAL1 SACK1D SAMD4A SAT2 SATB1 SATB2 SAXO4 SAYSD1 SBNO2 SCAMP4 SCAMP5 SCAND3 SCAPER SCARA3 SCFD2 SCN8A SCP2 SCRIB SCRN3 SDF2L1 SDR42E1 SDS SEC11C SEC13 SEC14L1 SEC14L2 SEC14L4 SEC23A SEC31A SECISBP2 SECISBP2L SEL1L3 SELENOM SELENOW SEMA4F SEMA5A SEMA7A SENP5 SENP8 SEPHS1 SERP2 SERPINB8 SERPINB9 SERPINE1 SESTD1 SET SETD9 SETDB1 SF3A2 SFN SFXN1 SFXN2 SFXN4 SGCB SGCE SGF29 SGK1 SH3BGR SH3BP5 SH3GL1 SHBG SHISA4 SHROOM2 SHROOM3 SIAE SIK2 SIK3 SIPA1L1 SIRPA SIRT5 SKA1 SKA3 SKAP1 SKIC2 SKIL SLC10A1 SLC10A7 SLC16A7 SLC19A1 SLC19A3 SLC1A1 SLC1A2 SLC1A4 SLC20A2 SLC22A1 SLC22A10 SLC22A25 SLC25A1 SLC25A13 SLC25A18 SLC25A25 SLC25A26 SLC25A39 SLC25A47 SLC27A5 SLC28A1 SLC29A2 SLC2A6 SLC2A9 SLC30A10 SLC30A6 SLC35B2 SLC35C1 SLC38A1 SLC38A2 SLC39A1 SLC39A10 SLC39A3 SLC39A7 SLC45A3 SLC46A3 SLC4A4 SLC50A1 SLC51A SLC51B SLC52A2 SLC66A2 SLC67A2 SLC6A12 SLC6A16 SLC7A2 SLCO2A1 SLK SMAD4 SMARCAD1 SMARCB1 SMARCC1 SMCR8 SMIM12 SMIM7 SMOX SMU1 SMUG1 SNAI2 SNAP23 SNRNP70 SNRPB SNRPB2 SNRPC SNRPD1 SNRPF SNRPG SNX13 SNX3 SOCS5 SOD1 SOD2 SOD3 SON SORBS1 SORD SORL1 SOWAHA SOWAHB SOX12 SOX4 SOX9 SP1 SP3 SPAG5 SPAG7 SPAST SPATA24 SPATC1L SPC24 SPC25 SPDL1 SPG7 SPINK1 SPMIP4 SPP1 SPRYD4 SPRYD7 SPSB2 SPTAN1 SPTBN2 SRC SRCIN1 SRD5A1 SRGAP2C SRP68 SRPK1 SRSF3 SRSF5 SRSF6 SRSF7 SS18L2 SSH1 SSR2 ST3GAL1 ST6GALNAC4 STAG2 STARD4 STAU2 STEAP1 STK26 STK39 STMN1 STOML1 STRN STX17 STX4 STXBP6 SUCLA2 SUCLG2 SULF2 SULT1A2 SULT1C2 SUMO2 SURF4 SUSD3 SUSD4 SUV39H1 SUZ12 SYBU SYF2 SYNGR1 SYNJ1 SYPL2 SYT17 SYT7 SYTL4 TACC3 TAF11 TAF12 TAF2 TAF7 TAGLN TALDO1 TAOK3 TAPT1 TARBP1 TAT TATDN1 TBC1D13 TBC1D14 TBC1D17 TBCC TBCE TBL1X TBL2 TBP TBX15 TCEAL9 TCF19 TCF3 TCIM TDG TDO2 TDRKH TDRP TEAD1 TEAD2 TEK TENT4B TFE3 TGFBR3L TGS1 THAP1 THAP7 THBS1 THBS2 THEM4 THEM5 THNSL1 THOC2 THRSP TICAM1 TIGD5 TIMCC TIMP1 TIMP3 TIRAP TJAP1 TJP3 TK1 TK2 TKT TLCD1 TLE3 TLK1 TLR3 TMBIM4 TMCC3 TMED3 TMED9 TMEM101 TMEM106A TMEM106C TMEM139 TMEM14B TMEM150B TMEM170A TMEM171 TMEM200B TMEM208 TMEM242 TMEM25 TMEM250 TMEM258 TMEM47 TMEM62 TMEM64 TMEM68 TMEM82 TMEM88 TMEM8B TMEM92 TMOD1 TMSB4Y TMTC3 TNFAIP3 TNFRSF12A TNFSF14 TNK2 TNNI1 TNPO1 TNRC6B TOGARAM1 TOM1L2 TOMM20 TOMM40L TONSL TOP1MT TOP2A TOPORS TOX3 TPST1 TPX2 TRAF3 TRAF3IP2 TRAPPC10 TRAPPC2L TRAPPC4 TRAPPC9 TRIM10 TRIM14 TRIM22 TRIM23 TRIM25 TRIM27 TRIM3 TRIM31 TRIM44 TRIM5 TRIM65 TRIO TRIP12 TRNP1 TROAP TRPM7 TRPM8 TRPT1 TSEN15 TSKU TSPAN12 TSPAN13 TSPAN4 TSPAN8 TSPO TSR1 TSTD2 TTC27 TTC33 TTC36 TTI1 TTLL4 TTPA TTYH3 TUBGCP2 TUFT1 TXLNG TXN TXNDC5 TXNIP TXNL4A TYMS TYSND1 U2SURP UACA UBAC1 UBE2C UBE2D1 UBE2D3 UBE2Q2 UBE2R2 UBE2T UBE3A UBE4A UBE4B UBL4A UBQLN1 UBR5 UBXN10 UBXN2B UCK2 UCKL1 UCN UFD1 UGCG UGDH UGT1A1 UGT1A4 UGT1A6 UGT1A9 UGT2A3 UGT3A1 UNC119 UNC13B UNC5CL UQCC1 UQCRH URB1 UROC1 USF3 USP30 USP32 USP34 USP36 USP4 USP8 USP9X UTP14A UTP20 UTP23 UTY VARS1 VAT1 VDAC3 VEGFA VIL1 VIRMA VKORC1 VNN1 VPS13B VPS13C VPS26B VPS29 VPS33A VPS54 VTI1A VWA5A VWA8 VWCE VWF WAPL WASF3 WDFY1 WDR18 WDR26 WDR33 WDR36 WDR37 WDR43 WEE1 WLS WNK3 WNT5A WTAP WWC2 XAF1 XDH XPNPEP2 XPO5 XPO6 XPOT XRN1 XRN2 XYLB XYLT2 YARS1 YJU2 YPEL2 YTHDF3 YWHAG YWHAQ YWHAZ ZBED8L ZBTB10 ZBTB11 ZBTB14 ZBTB16 ZBTB33 ZBTB38 ZBTB48 ZBTB6 ZC3H13 ZC3H18 ZC3H3 ZC3HAV1 ZDHHC17 ZEB1 ZFAND4 ZFP64 ZFR ZFY ZFYVE1 ZFYVE19 ZFYVE26 ZG16 ZIC1 ZIC2 ZKSCAN1 ZKSCAN2 ZKSCAN4 ZKSCAN5 ZMIZ1 ZMYM3 ZMYND12 ZNF138 ZNF141 ZNF143 ZNF148 ZNF160 ZNF207 ZNF232 ZNF254 ZNF256 ZNF28 ZNF3 ZNF304 ZNF32 ZNF329 ZNF35 ZNF350 ZNF385B ZNF407 ZNF419 ZNF425 ZNF426 ZNF467 ZNF468 ZNF470 ZNF480 ZNF490 ZNF516 ZNF525 ZNF564 ZNF582 ZNF585B ZNF600 ZNF607 ZNF609 ZNF623 ZNF646 ZNF672 ZNF674 ZNF684 ZNF696 ZNF706 ZNF710 ZNF717 ZNF749 ZNF770 ZNF773 ZNF775 ZNF777 ZNF790 ZNF808 ZNF813 ZNF816 ZNF841 ZNF844 ZNF845 ZNF91 ZSCAN18 ZSCAN29 ZSWIM5 ZWINT ZXDC ZYG11B

Column: pcbi.1009224.s006.xlsx-LIHC-Unnamed_7
Caption: Selected samples and features.(XLSX)  Click here for additional data file
Genes (1934): A2ML1 A4GALT A4GNT ABCA12 ABCA13 ABCA3 ABCA8 ABCA9 ABCC12 ABI3BP ABO ABR ABRA ACCSL ACER1 ACKR1 ACP3 ACSL4 ACSM4 ACSM5 ACTBL2 ACTC1 ACTL10 ACTL8 ACTL9 ACTRT1 ADAD2 ADAM18 ADAM19 ADAM2 ADAM7 ADAMDEC1 ADAMTSL2 ADAP1 ADARB2 ADD2 ADGRE1 ADGRF4 ADGRG3 ADGRL1 ADI1 ADRB1 ADRB3 AGBL1 AICDA AIM2 AIPL1 AKR1B1 ALDH1L2 ALDH3B2 ALOX15B AMMECR1 ANGPT1 ANK1 ANK2 ANKFN1 ANKLE1 ANKMY1 ANKRD1 ANKRD30A ANKRD30B ANKRD33B ANKRD34B ANKRD34C ANKRD55 ANKRD7 ANKUB1 ANO7 ANP32D ANXA13 APCDD1 APLP1 APOBEC1 APOBEC3H AQP12A AQP12B ARB2A AREG ARFGEF3 ARHGAP15 ARHGAP25 ARHGAP30 ARHGAP40 ARHGAP6 ARHGEF10 ARHGEF17 ARL9 ARSD ARSG ARSH ASB1 ASB10 ASB17 ASB18 ASCL4 ASZ1 ATG14 ATP10B ATP1B4 ATP2B3 ATP2C2 ATP4B ATP6V0D2 ATP6V1G3 ATXN7L1 AVPR2 AWAT2 AXIN2 AZU1 B3GALNT1 B3GAT1 B4GALNT1 B4GALT6 B4GAT1 BAALC BAIAP2L1 BARHL2 BCAN BCAT1 BEND6 BEX1 BEX3 BGN BHLHA9 BIRC7 BLK BMP10 BMP15 BMP8A BMP8B BMX BNC1 BPIFA1 BPIFA3 BPIFB1 BPIFB2 BPIFB3 BPIFB6 BPIFC BRD3 BRF1 BRS3 BTLA BTN1A1 BTNL3 BTNL8 C10orf120 C10orf90 C11orf21 C11orf68 C12orf42 C12orf56 C16orf95 C16orf96 C19orf67 C1QB C1QC C1QL1 C1QTNF1 C1orf87 C20orf202 C22orf42 C2CD4C C2orf66 C2orf78 C3AR1 C3orf62 C4orf51 C5AR2 C5orf52 C5orf58 C6orf132 C6orf15 C8orf82 C8orf88 C9orf50 CABCOCO1 CABP5 CABS1 CACNG8 CAD CALCRL CALD1 CALHM1 CALHM3 CALHM5 CAMK2B CAPG CAPN12 CAPN13 CAPN6 CAPSL CARD11 CARTPT CASP5 CASQ1 CASQ2 CAV3 CAVIN3 CBLL2 CBY3 CCDC120 CCDC13 CCDC141 CCDC158 CCDC172 CCDC180 CCDC181 CCDC54 CCDC92 CCKAR CCKBR CCL1 CCL13 CCL24 CCL4L1 CCL7 CCL8 CCNF CCNI2 CCNJ CCR2 CCR3 CCR7 CD109 CD164L2 CD177 CD19 CD200R1 CD207 CD22 CD300C CD300LD CD300LF CD34 CD40LG CD48 CD69 CD72 CD79A CD80 CD86 CD8B CD96 CDC42EP5 CDCP1 CDCP2 CDH17 CDH26 CDHR3 CDK5R1 CDK9 CDKN1C CDRT15L2 CDSN CDX2 CEACAM20 CEBPE CELSR3 CEMP1 CENPS-CORT CEP15 CEP295NL CERS1 CFAP107 CFAP46 CFAP65 CFAP92 CFC1 CFTR CGB5 CHCT1 CHI3L2 CHIA CHP2 CHST10 CHST2 CIB4 CIITA CILP2 CLCA1 CLCA2 CLCA4 CLDN10 CLDN15 CLDN18 CLDN4 CLDN8 CLEC12A CLEC12B CLEC14A CLEC17A CLEC1A CLEC1B CLEC3A CLEC4C CLEC4D CLEC4F CLEC4G CLEC4M CLEC5A CLEC7A CLMN CLRN1 CLRN3 CLTRN CLXN CMA1 CMTM5 CNGA4 CNGB1 CNKSR3 CNNM1 COCH COL1A1 COL23A1 COL25A1 COL27A1 COL2A1 COL3A1 COL6A3 COMP CORO2B COTL1 COX19 COX4I2 COX6B2 COX7B2 CPA2 CPA4 CPA5 CPA6 CPLX1 CPM CPNE9 CPO CPXCR1 CPXM2 CR1L CRACD CRACDL CRH CRTAC1 CRTAM CRYGN CSAG1 CSDC2 CSF2 CSF2RB CSH1 CSH2 CSHL1 CSPG4 CSRP3 CST1 CST11 CST5 CST9L CSTA CT45A10 CTAG2 CTHRC1 CTLA4 CTXN3 CUBN CUL7 CWH43 CXCL16 CXCL5 CXCR1 CXCR2 CYB561D2 CYP19A1 CYP21A2 CYP2C18 CYP4B1 CYP8B1 CYS1 CYTH4 DAAM2 DAXX DCAF12L1 DCAF12L2 DCAF8L1 DCAF8L2 DCANP1 DCD DCDC2 DCHS2 DDC DDI1 DDX53 DECR2 DEFA1 DEFA1B DEFA3 DEFB1 DEFB105A DEFB105B DEFB106A DEFB106B DEFB116 DEFB127 DEFB128 DEFB129 DEFB134 DEFB135 DEFB136 DEGS2 DENND2A DENND3 DGAT2L6 DGKI DHRS7C DHX33 DIPK1B DLG2 DLGAP2 DLGAP4 DLX6 DMBT1 DMRTA2 DNMT3B DOCK1 DOCK9 DPEP1 DPPA3 DPPA5 DPRX DPYSL4 DRC1 DRP2 DSC1 DSC3 DUSP2 DUSP5 DUSP7 DUXA DYNC1I1 EBLN2 EDDM3A EDDM3B EFCAB10 EFCAB3 EFCAB9 EFCC1 EFHC2 EFNB2 EGFLAM EIF2S2 EIF2S3B EIF5A2 ELAVL4 ELFN2 ELOVL4 EML1 ENTHD1 ENTPD1 ENTREP1 EPCAM EPHB6 EPS8L2 EPX EPYC ERG ERICH3 ERICH4 ERMN ESM1 ESRRB EVX1 EVX2 EXPH5 EYS EZHIP F8A1 FABP3 FAIM2 FAM107B FAM135B FAM163B FAM170A FAM170B FAM178B FAM180A FAM181A FAM181B FAM209A FAM216B FAM217B FAM234B FAM24A FAM3B FAM47A FAM47B FAM47C FAM81B FAM90A1 FAT2 FATE1 FBLIM1 FBLN2 FBXL22 FBXO39 FBXO40 FBXO47 FBXW5 FCER2 FCHO1 FCHSD1 FCN2 FCRLA FERMT1 FES FFAR1 FFAR2 FFAR3 FGD5 FGF1 FGF19 FGFBP2 FGFR2 FHL5 FILIP1 FIMP1 FKBP8 FLG FLT4 FNDC10 FNDC7 FOLR2 FOXB1 FOXD1 FOXD3 FOXG1 FOXI3 FOXL2 FOXL2NB FOXS1 FPR1 FPR2 FRG1 FRG2 FRMPD2 FRZB FSCB FSCN1 FSHB FXYD4 FYB2 G6PC2 GAB4 GABRE GABRP GABRR3 GAGE10 GAGE13 GAL3ST4 GALC GALNT12 GALNT6 GAPT GAREM2 GARIN3 GARIN6 GASK1B GBX2 GCNT1 GCNT7 GDF1 GDF2 GDF3 GDNF GEMIN7 GFRA4 GGTLC2 GH1 GHRH GIMAP7 GJA10 GJB4 GJD4 GK2 GLB1L2 GLRX GLT6D1 GLYATL2 GMFG GNB4 GNG11 GNG2 GOLGA8A GP2 GPATCH1 GPHB5 GPIHBP1 GPNMB GPR101 GPR132 GPR141 GPR142 GPR143 GPR150 GPR15LG GPR173 GPR174 GPR179 GPR20 GPR32 GPR35 GPR6 GPR61 GPR68 GPR84 GPRASP1 GPRASP2 GPX6 GPX7 GRAP2 GREM1 GRHL3 GRIA1 GRIP2 GRK1 GRK6 GRM4 GRM6 GRPR GSC2 GSDMC GSTM1 GSTO2 GTF2A1L GTSF1 GUCA1A GUCA1C GUCA2B GUCY1B1 GUCY2F GXYLT2 GYPA GYPB GYPE GZMH GZMK GZMM H1-1 H1-3 H1-7 H2AC25 H2BC26 H3C8 H4C13 H4C6 H4C9 HAPLN1 HAS1 HAUS7 HBB HBD HBE1 HBG1 HBG2 HCAR2 HDDC2 HDGFL3 HEMGN HEPACAM2 HEPH HEPHL1 HES1 HEYL HHIPL1 HHLA2 HK3 HLA-DOA HLA-DPA1 HLA-DPB1 HLA-DQA2 HLA-DQB2 HMGB4 HORMAD2 HOXA11 HOXA13 HOXA4 HOXA6 HOXA7 HOXA9 HOXB1 HOXB2 HOXD10 HOXD8 HOXD9 HPCA HRH1 HRNR HS6ST2 HSD17B13 HSD17B14 HSF1 HSPA12A HSPA12B HSPA9 HTN1 HTN3 HTR3D HTR3E HTR4 HTR5A HTRA4 HUS1 IBSP IDO1 IFI44L IFNG IFNL1 IFNL2 IGF1R IGFL2 IGFL4 IGLL1 IGSF11 IKZF1 IL12RB1 IL12RB2 IL13RA2 IL17A IL18R1 IL19 IL22 IL24 IL25 IL2RG IL31RA IL33R IL36G IL36R IL9 ILDR1 INMT INS INSL4 INSL6 IPO5 IQCF2 IQCF3 IQCJ IRAG2 IRF4 IRGC IRGM IRX2 ISM2 ISX ITFG2 ITGB6 ITIH6 ITLN1 IZUMO1R IZUMO2 JAKMIP3 JAM3 JMJD8 JRK KALRN KANK4 KCNE4 KCNG4 KCNH2 KCNIP2 KCNJ10 KCNJ16 KCNK12 KCNK16 KCNK18 KCNK3 KCNK9 KCNMB2 KCNS3 KCNU1 KDM4E KEL KHDC3L KIAA1549 KICS2 KIF17 KIF21B KIF2B KIR2DL3 KIR3DL1 KL KLF8 KLHDC8A KLHL31 KLHL33 KLHL34 KLHL42 KLK15 KLK4 KLK9 KLRC1 KLRC2 KLRC4 KLRC4-KLRK1 KLRD1 KLRK1 KNCN KPLCE KPRP KRABD2 KRT13 KRT14 KRT15 KRT16 KRT17 KRT19 KRT2 KRT20 KRT23 KRT25 KRT26 KRT27 KRT28 KRT3 KRT31 KRT33B KRT34 KRT35 KRT36 KRT37 KRT4 KRT40 KRT5 KRT6A KRT6B KRT6C KRT71 KRT74 KRT75 KRT76 KRT77 KRT78 KRT79 KRT80 KRT81 KRT83 KRT84 KRT85 KRT9 KRTAP1-3 KRTAP10-1 KRTAP10-10 KRTAP10-11 KRTAP10-2 KRTAP10-6 KRTAP10-7 KRTAP10-8 KRTAP12-1 KRTAP12-2 KRTAP16-1 KRTAP19-2 KRTAP19-3 KRTAP19-5 KRTAP19-6 KRTAP19-7 KRTAP19-8 KRTAP2-1 KRTAP2-2 KRTAP2-3 KRTAP2-4 KRTAP20-1 KRTAP20-4 KRTAP21-3 KRTAP22-2 KRTAP26-1 KRTAP27-1 KRTAP3-1 KRTAP3-2 KRTAP4-1 KRTAP4-11 KRTAP4-4 KRTAP4-5 KRTAP4-6 KRTAP5-11 KRTAP5-3 KRTAP5-4 KRTAP5-5 KRTAP6-1 KRTAP6-2 KRTAP6-3 KRTAP9-2 KRTAP9-4 KRTAP9-9 KRTDAP LACRT LAIR2 LALBA LAMA2 LAMB1 LAMC3 LAT2 LAX1 LCE2D LCE4A LCE5A LCN8 LDB2 LDLRAD3 LECT2 LEP LEUTX LGALS14 LGALS2 LGALS3 LGALS9C LILRA5 LILRA6 LILRB3 LIMCH1 LIME1 LIMK1 LIMK2 LMNTD1 LMOD1 LMOD3 LMX1A LOXHD1 LPAR2 LPAR3 LPIN2 LRAT LRCH2 LRIG1 LRIT1 LRIT2 LRP8 LRRC10B LRRC18 LRRC30 LRRC32 LRRC58 LRRC69 LRRK1 LRRN1 LRRTM4 LSP1 LST1 LY6D LY6K LY86 LY9 LYLDT1 LYZL4 LZTS3 MAB21L2 MADD MAG MAGEA1 MAGEA10 MAGEA12 MAGEA8 MAGEB1 MAGEB10 MAGEB16 MAGEB18 MAGEB4 MALRD1 MAP1LC3C MAP6 MAP9 MAPK13 MAPT MARCO MATK MBOAT2 MC1R MC2R MCEMP1 MCOLN2 MCTP2 MDGA1 MEAK7 MED22 MEF2B MEP1B METRNL METTL21C METTL24 MFAP5 MFHAS1 MGA MGAM MGARP MGP MID1 MINAR2 MITF MKRN3 MLC1 MLF1 MLN MMD2 MMEL1 MMP1 MMP12 MMP17 MMP27 MMP3 MOG MPDZ MPO MPP2 MRC1 MREG MRGPRE MRGPRX2 MROH9 MRPL16 MS4A1 MS4A12 MS4A13 MS4A4A MS4A5 MS4A6A MT1HL1 MTAP MTCL3 MUC13 MUC15 MUC17 MUC21 MUC5B MUC6 MUCL1 MUCL3 MYCT1 MYH1 MYH14 MYH15 MYH2 MYH4 MYH7 MYH8 MYL1 MYL2 MYL3 MYO16 MYO1F MYO3B MYO7B MYOM1 MYOM2 MYOT MYOZ2 MYT1L NCALD NCAM1 NCCRP1 NCK2 NCR2 NCS1 NDN NDRG1 NEBL NECAB2 NEFM NEURL1 NEURL1B NEXMIF NFAM1 NFATC1 NFATC4 NFE2L3 NFKBIE NID2 NINL NIPAL4 NKX2-4 NKX2-8 NKX6-3 NLGN3 NLK NLRP11 NLRP12 NLRP13 NLRP2 NLRP4 NLRP5 NLRP6 NLRP7 NMB NME8 NMUR2 NOP53 NOS2 NOSTRIN NOX5 NOXO1 NPAP1 NPBWR1 NPDC1 NPHP4 NPSR1 NPY4R NQO1 NR1I2 NR2E1 NR4A1 NRIP2 NRP2 NRSN2 NTF3 NTM NUDT10 NUDT11 NUDT13 NUDT14 NUTM2A NUTM2F NXN NXNL1 NXNL2 NXPE1 NXPE2 NXPE4 NYAP1 OBSCN OCA2 OCM2 OLAH OLFM1 OLFM4 OLIG3 OLR1 OOSP2 OPALIN OPN1LW OPTC OR10A5 OR10A6 OR10AD1 OR10AG1 OR10C1 OR10D3 OR10G2 OR10G3 OR10G9 OR10H3 OR10H5 OR10K1 OR10Q1 OR10V1 OR11A1 OR11G2 OR11H4 OR12D2 OR12D3 OR13A1 OR13C4 OR13D1 OR13F1 OR14C36 OR14J1 OR1C1 OR1F1 OR1G1 OR1Q1 OR1S1 OR2A14 OR2A2 OR2A25 OR2A5 OR2AG1 OR2AG2 OR2AJ1 OR2AT4 OR2B3 OR2C1 OR2D3 OR2F1 OR2G2 OR2H1 OR2J2 OR2K2 OR2L8 OR2M5 OR2S2 OR2T1 OR2T10 OR2T11 OR2T29 OR2T5 OR2T8 OR2V2 OR2Z1 OR3A1 OR3A3 OR4B1 OR4D10 OR4D6 OR4F6 OR4K1 OR4K13 OR4K15 OR4K5 OR4M1 OR4N2 OR4Q3 OR4S2 OR51B5 OR51E1 OR51I1 OR51I2 OR51Q1 OR51T1 OR52A5 OR52B2 OR52B4 OR52D1 OR52E8 OR52K2 OR52N1 OR52N5 OR56A5 OR56B1 OR5A1 OR5AC2 OR5AP2 OR5AS1 OR5D18 OR5H14 OR5H2 OR5H6 OR5K1 OR5K2 OR5K3 OR5M1 OR5M11 OR5M8 OR5P2 OR5V1 OR6A2 OR6B2 OR6C2 OR6C4 OR6C6 OR6C65 OR6C76 OR6K2 OR6N2 OR6T1 OR6V1 OR6X1 OR7A10 OR7A17 OR7A5 OR7C1 OR7G1 OR7G3 OR8B2 OR8B3 OR8B4 OR8B8 OR8H1 OR8U1 OR9Q1 ORAI2 OSBPL5 OSBPL7 OSTM1 OTOA OTOGL OTOL1 OTOR OTOS OTUD6A OVGP1 OXCT1 OXTR P2RX2 P2RX6 P3H3 PABPC3 PACSIN1 PADI1 PADI6 PAEP PAGE5 PAOX PAPLN PAPOLB PAQR8 PARVG PATE1 PATE2 PATE3 PAX5 PAX8 PAXX PBX1 PCARE PCBP3 PCDH19 PCDHB9 PCDHGA10 PCDHGA11 PCDHGA12 PCDHGA5 PCDHGA7 PCDHGA9 PCDHGB2 PCDHGB3 PCDHGB4 PCDHGB5 PCDHGB6 PCDHGB7 PCDHGC4 PCED1B PCSK1 PCSK1N PCSK6 PCYT1B PDCD1LG2 PDCL2 PDE2A PDE6B PDHA2 PECR PELI3 PENK PEPD PER2 PER3 PF4 PF4V1 PGA5 PGBDF PGK2 PGLYRP3 PHACTR1 PHYHD1 PI16 PIK3CG PISD PITX3 PIWIL3 PKD2L1 PKD2L2 PKN3 PLA2G2E PLA2G3 PLA2G4D PLA2G5 PLAC1 PLEKHA2 PLEKHB2 PLEKHG4B PLEKHG7 PLIN2 PLP1 PLSCR5 PLVAP PLXNB3 PMCH PMFBP1 PMP2 PNLIP PNMA5 PNOC PNPLA1 PODXL2 POLG POMC POPDC1 POTEC POTEE POTEF POTEH POU1F1 POU2AF2 POU3F3 POU3F4 POU4F1 PPP1R16A PPP1R18 PPP1R37 PPP3R2 PRAMEF12 PRAMEF20 PRB1 PRB3 PRB4 PRDM16 PRF1 PRG3 PRL PRND PROKR2 PROM1 PRR20B PRR21 PRR33 PRSS57 PRSS8 PSG11 PSG7 PSG8 PSKH2 PSMB11 PSORS1C1 PTGIS PTH PTK2 PTK6 PTP4A3 PTPRC PTPRE PTPRN2 PTX4 PXDN PYCARD PYDC2 PYGO1 QSOX1 R3HDML RAB11FIP4 RAB33A RAB34 RAB38 RAB39B RAB9B RAD51B RAMP2 RAPGEF4 RASA3 RASGEF1C RASGRF1 RASGRF2 RASSF2 RBAK-RBAKDN RBBP8NL RBFOX3 RBM20 RBM38 RBP1 RBP3 RBPMS RCSD1 RCVRN REC114 REG1A REG1B REP15 RESP18 RETN RETNLB REV1 RFLNA RFPL1 RFPL2 RFPL3 RFTN2 RFX8 RGN RGPD8 RGS20 RHAG RHBDL3 RILPL1 RIN1 RIPOR2 RIPOR3 RIPPLY1 RIPPLY3 RIT2 RNF17 RNF212B RNF222 RNF223 RNF225 RPE65 RPL7A RPS4Y2 RPTN RTL1 RTL4 RTL8B RTL9 RTP5 RXFP1 RXFP2 S100A12 S100A14 S100A3 S1PR3 SAGE1 SATL1 SAXO1 SBNO2 SBSN SCEL SCGB1D4 SCGB2A1 SCGN SCN10A SCN11A SCN4A SCRN1 SCTR SCUBE3 SDK1 SDR42E2 SEBOX SEC14L6 SEC16A SELL SEMG2 SERP2 SERPINB10 SERPINB11 SERPINB13 SERPINB2 SERPINB3 SERPINB4 SERPINB7 SERPIND1 SERPINI2 SFN SFTA2 SFTPA2 SFTPB SGCD SGCZ SGPP2 SH2D1B SH2D2A SH3BP2 SHD SHISAL2A SHOX2 SIGLEC10 SIGLEC6 SIGLEC9 SIX3 SKAP1 SKOR1 SLA SLAMF7 SLAMF8 SLC10A2 SLC10A6 SLC13A4 SLC1A6 SLC22A31 SLC24A2 SLC24A5 SLC25A10 SLC25A36 SLC25A41 SLC25A47 SLC26A5 SLC26A9 SLC2A8 SLC30A3 SLC35F4 SLC35G3 SLC35G5 SLC36A3 SLC38A8 SLC39A4 SLC43A3 SLC44A5 SLC45A4 SLC52A3 SLC5A12 SLC6A18 SLC6A19 SLC6A20 SLC6A9 SLC7A14 SLCO6A1 SLFN14 SLIT3 SLITRK4 SMAD9 SMIM17 SMIM21 SMIM43 SMTNL2 SMYD2 SNTG2 SNTN SNX32 SOAT2 SOHLH2 SORCS2 SOST SOSTDC1 SOX1 SOX17 SOX7 SOX8 SP110 SP140 SPACA1 SPACA3 SPACA7 SPAG11B SPANXB1 SPANXC SPANXD SPANXN4 SPANXN5 SPARC SPATA12 SPATA16 SPATA19 SPATA32 SPATC1L SPATS1 SPDYE4 SPEM1 SPIC SPINT3 SPIRE1 SPMIP3 SPMIP5 SPNS3 SPO11 SPP1 SPP2 SPPL2C SPRR1A SPZ1 SRGN SRY SSUH2 SSX1 SSX2 SSX5 SSX7 ST14 ST18 STAB2 STEAP4 STIMATE-MUSTN1 STK3 STMN4 STOM STON1 STON1-GTF2A1L STRA6 STX19 STXBP5L SULT1C2 SUN3 SUN5 SUSD1 SUSD4 SUSD5 SV2A SYN1 SYNGR1 SYT16 SYTL2 SYTL3 TACC2 TACSTD2 TAGLN3 TAL1 TANC2 TARM1 TAS1R3 TAS2R10 TAS2R38 TAS2R7 TAS2R9 TAT TBATA TBC1D16 TBC1D28 TBC1D3F TBC1D3H TBC1D3I TBX20 TBX21 TBX4 TCEAL7 TCF24 TDG TDRD9 TDRP TEAD3 TECRL TEK TEKTL1 TENM2 TERT TESC TESPA1 TET3 TEX101 TEX26 TEX29 TEX44 TFDP3 TFF1 TFF2 TFF3 TG TGIF2LY TGM5 TGM6 TGM7 TH THRSP THY1 TIAM2 TIFAB TIMD4 TIMP2 TIPE3 TKTL2 TLE1 TLR1 TLR5 TLR7 TLR9 TLX1 TLX3 TM4SF1 TM6SF1 TMC2 TMC5 TMEM106A TMEM108 TMEM121B TMEM130 TMEM132D TMEM139 TMEM163 TMEM174 TMEM181 TMEM200A TMEM202 TMEM213 TMEM225 TMEM252 TMEM255A TMEM31 TMEM52B TMIGD1 TMPRSS11D TMPRSS11E TMPRSS11F TMSB15A TMSB15B TMSB4Y TNF TNFRSF13B TNFSF12 TNIP3 TNN TNNI1 TNNI3K TNNT3 TNPO2 TNS3 TOGARAM2 TPSAB1 TPSB2 TPSD1 TRAF2 TRAT1 TRDN TREM1 TREM2 TREML1 TREX1 TRIM29 TRIM36 TRIM42 TRIM48 TRIM49D2 TRIM5 TRIM55 TRIM58 TRIM6 TRIM6-TRIM34 TRIM61 TRIM63 TRIM64B TRIM64C TRIM67 TRIM77 TRIM9 TRIML2 TRPM5 TRPV5 TRPV6 TRUB2 TSHB TSPAN18 TSPAN31 TSPAN32 TSPAN5 TSPEAR TSPY2 TSSK1B TTLL10 TTYH2 TUBA3C TUBB6 TUBB8 TULP1 TXLNB UBE2J2 UBL4B UBQLN3 UBQLNL UCN UCN3 UGT2A1 UGT2B10 UGT2B4 UGT3A2 UMODL1 UNC13C UNC45B UQCC5 URAD USP17L1 USP17L2 USP17L7 USP36 USP43 USP54 VASH1 VASH2 VCAM1 VCX3A VGLL1 VHL VIPR2 VIT VOPP1 VRTN VSIG2 VSTM1 VTCN1 VTN VWA5B1 VWA5B2 WAS WBP1L WBP2NL WDFY4 WFDC8 WFIKKN1 WIPI1 WNK2 WRAP73 WWC3 XAGE5 XIRP2 YKT6 YPEL4 ZAP70 ZBED2 ZBTB8B ZC3H11D ZC3H12D ZC3H14 ZC3HAV1L ZDBF2 ZFP28 ZFP3 ZFP57 ZFP82 ZFP92 ZFR2 ZG16B ZIC3 ZIC4 ZIM3 ZMYND10 ZMYND15 ZNF185 ZNF19 ZNF232 ZNF233 ZNF280A ZNF280B ZNF366 ZNF382 ZNF385C ZNF404 ZNF431 ZNF454 ZNF462 ZNF469 ZNF485 ZNF496 ZNF502 ZNF511 ZNF518A ZNF534 ZNF549 ZNF574 ZNF577 ZNF595 ZNF608 ZNF648 ZNF679 ZNF695 ZNF701 ZNF705A ZNF714 ZNF716 ZNF732 ZNF763 ZNF766 ZNF782 ZNF80 ZNF814 ZNF83 ZNF831 ZNF835 ZNF875 ZSCAN1 ZSCAN12 ZSCAN18 ZSCAN23 ZSCAN4
